Paper: PMC4151799
Source: Rummagene, which extracts columns of genes from supplementary tables. Genes are given as human symbols even where the study used another organism, and not in the table's order.

Column: ijo-45-04-1421.nxml--Alterated_oncogenic_pathway
Caption: (A431), gastric (GTL-16), breast (BT-474) carcinoma cell lines, characterized by constitutively activated oncogenic pathways (**Table II**)  Antiproliferative activity of SST0116CL1 on different tumor cell linesEGFRKRASPTENFLT3METHER2NRAS
Genes (7): EGFR, ERBB2, FLT3, KRAS, MET, NRAS, PTEN
